Paper: PMC8855354
Gene lists read by software from the paper's tables and supplementary files (Rummagene). Names were converted to human gene symbols, whatever the organism studied; row order is not kept.

Column: v1.xml-Table_1-Antibody_target
Genes (5): B3GAT1 PAX7 SNAI2 SOX10 SOX9
